Paper: PMC11726049
Gene lists read by software from the paper's tables and supplementary files (Rummagene). Names were converted to human gene symbols, whatever the organism studied; row order is not kept.

Column: main.nxml-Table_1-Unnamed_0
Genes (10): ADIPOQ, CCRL2, CMKLR1, CMKLR2, ITLN1, LTB4R, NAMPT, RETN, RETNLB, SERPINA12
